Source: Rummagene, which extracts columns of genes from supplementary tables. Genes are given as human symbols even where the study used another organism, and not in the table's order.

Genes (80): ABCB5, ABCG2, ABI3, ACSBG1, ACSL4, AKR1D1, AMH, ANKRD22, BCAS1, BRD2, C4A, CACNB1, CAPN6, CASP8AP2, CHPT1, CRTAC1, DDIT4, DFFA, DOK5, DOT1L, DYNLT2B, EMP2, FAM117B, FOXG1, GCNT7, GHR, HECTD2, HOGA1, HVCN1, IGF2BP1, ITGB8, KCNIP2, KCNQ2, KIAA1671, KIF20B, LHPP, LYRM2, MDN1, MICU1, MYCBPAP, MYO18B, NMNAT1, NOP58, NUBP1, NUP205, PAK3, PARP12, PCYT1A, PDCD1, PDE1C, PHB1, PIK3R1, PLCG2, PLEKHM3, POLR3B, PRKG1, PTK6, R3HCC1L, RACK1, RGL2, RPL27A, RUFY2, SDR42E1, SF3A2, SLC25A16, SMARCAD1, STAMBPL1, SUPV3L1, TAP1, TEKT5, THADA, TMEM164, TMEM263, TNK2, TRIM66, TRPC5, WASHC2C, XYLT2, ZFAND4, ZNF652
Column: 41467_2025_67245_MOESM9_ESM.xlsx-Table_S4-Unnamed_4

Paper: PMC12808096
